Gene lists read by software from the paper's tables and supplementary files (Rummagene). Names were converted to human gene symbols, whatever the organism studied; row order is not kept.

Genes (48): YEATS4 GCN1 CNOT1 FASN GLI1 KLF2 SERPINB9 LDLRAP1 MX1 BZW2 CSPG4 LRPPRC COPS7A XRCC6 HMGCS1 DSP PTCH2 MSH2 CNTNAP1 ASNS SBDS TPM4 PHGDH COX7A2 LDHB SERPINB8 DHH PRMT6 PFDN6 RPS9 ACACA MCM2 CD164 LFNG HNRNPM MXRA7 EFHD2 EEF1D SLC3A2 HSPD1 GPI MSH6 TRIB3 PTK2 PRKDC CALM3 LMNA TAGLN
Column: MOL2-11-388-s008.docx-0-Gene_name
Caption: (Yang et al., 2016). Information on the primer sequences used is presented in Table **S2**  Table S2. The primer sequences for qRT‐PCR  Click here for additional data file

Genes (46): SAMHD1 TACC3 LRPPRC MXRA7 ANXA6 GBP1 MSN WDR44 KIF11 LDHB ACTR3 PLOD2 CDKN2A HMMR ANLN OPTN CNOT1 CCNB1 CALD1 GOLGA4 CENPE LIMA1 TAGLN TXNL1 SERPINB8 EPS8L2 HARS1 SERPINB6 PRC1 DST MYL6 DSP MAP1B ANXA1 ASNS SERPINB2 DIAPH3 KRT7 MAP1A MX1 ACACA CKAP2 LAP3 NAGK CSPG4 SERPINB9
Column: MOL2-11-388-s007.docx-0-Protein_description_1
Caption: in all osteosarcoma cell lines compared to the osteoblastic cell line (Fig. 1C,D). Table **S1**  Table S1. Lists of proteins that were up‐regulated and down‐regulated in osteosarcoma cells compared with osteoblast  Click here for additional data file

Genes (46): XRCC6 LRPPRC LIMA1 SERPINB9 EEF1D DSP MXRA7 TAGLN KIF11 CALD1 ANXA6 OPTN NAGK GOLGA4 DIAPH3 ANLN SAMHD1 HARS1 CCNB1 SERPINB2 CDKN2A TXNL1 PLOD2 MAP1A LAP3 DST MSN ACTR3 CKAP2 PRC1 CENPE ANXA1 GBP1 KRT7 EPS8L2 CNOT1 TACC3 MX1 SERPINB8 WDR44 MYL6 ACACA CSPG4 HMMR SERPINB6 MAP1B
Column: MOL2-11-388-s007.docx-0-Gene_name

Genes (15): ACACA ASNS MX1 PTK2 HMGCS1 FAS CNOT1 EFHD2 GLI1 LMNA TAGLN PTCH1 LRPPRC PTCH2 PHGDH
Column: MOL2-11-388-s009.docx-0-Protein_name
Caption: with primary antibodies overnight. Information on the primary antibodies used is presented in Table **S3**  Table S3. The primary antibody for western blotting  Click here for additional data file

Paper: PMC5527480
